Source: Rummagene, which extracts columns of genes from supplementary tables. Genes are given as human symbols even where the study used another organism, and not in the table's order.

Genes (188): RANBP1 H1-4 RRM2 IKZF2 SEMA6D RPS6KA1 HPGD DGCR8 WDR76 TMEM150C H3C15 PLK4 E2F3 MNS1 SQSTM1 MEF2C MIS18A STX11 BST2 DNAJB9 SAT1 GPCPD1 KLF7 ANKRD29 DMGDH ADGRG1 KCNQ5 E2F7 YPEL5 SPTSSB SLC16A9 PARPBP AXIN2 LGR5 PDK4 KIF22 PRIM2 FBXO5 RGCC TLR3 FERMT1 LAMP3 EPHA4 HMMR RPL5 H2AC4 TCP11L2 ZNF704 PLSCR2 ERAP1 OAS3 SLC7A11 MYBL2 RAD54L AGR2 CEP55 DUSP10 ATP8A1 ASNS NPR3 TRIB3 CCDC18 GLYATL2 RHOBTB1 H1-2 TNC MND1 CENPA HERC5 NMRK1 CDCA3 TNNI3K KIF14 SERPINI1 CPS1 CSF1 SLC7A5 AASS CAPN3 RAD51AP1 STEAP4 DTL PLSCR1 CENPI FANCI QPCT ARHGEF38 TYMS PSMB9 ARG2 CDCA2 PTEN LPCAT1 GNAI1 SLC6A16 SACK1D CDC25C KCNMA1 ADAMTS1 ZGRF1 LRRC34 SLC1A4 ZFP36 CCNB1 LIPH CLDN11 SESN2 DNAJB4 DDIAS AURKB CADM2 TROAP CLSPN ARHGAP11B CHAC1 NUSAP1 ELF1 ASPM SATB1 AFF3 SPC25 H3C2 PRIM1 CDC45 CLTRN SP110 DTX3L MEST CEP78 IGF1R PPEF1 NMI CDH6 SMIM14 TRIM38 FBXO43 E2F1 TNFSF4 PARP14 ATP13A3 TSPAN8 TTC6 PARP9 GABARAPL1 SLC43A3 KIF20A EDN1 PLBD1 CORO2A GMPR CENPF CLDN1 MCEE PLK1 BMP4 FANCD2 PDE4B NCAPG TRMU BUB1 ARRDC3 SNX5 PSMC3IP NLGN1 POLA1 ATP8B1 CHAF1B HAS2 DNAH7 PRR11 CDCA8 CENPE SUV39H2 KIF15 KIFC1 GPR155 CDC20 TENT5A CA13 MMP1 MKI67 NCAPH MTHFD1L LCP1 SCIN MX2 BIRC3 PTGFR
Column: 12935_2022_2590_MOESM1_ESM.doc-1-Gene_name
Caption: TNFRSF**1**  Additional file: Supplementary Tables. Table S1. Regulatory annotation of TNFRSF13B rs4792800 and its linked variants. Table S2. List of differentially expressed genes upon TNFRSF13B knockdown that overlapped in both 22Rv1 and PC-3 human prostate cancer cells. Table S3. List of differentially expressed cell cycle- and p53 signalling pathway-related genes with opposite responses to TNFRSF13B knockdown between 22Rv1 and PC-3 cells

Genes (36): PLK1 PTEN CENPI MND1 H2AC4 E2F1 HMMR NCAPG RRM2 CDC25C FBXO5 MYBL2 SPC25 TYMS CDCA8 BUB1 CENPF PRIM1 POLA1 H3C2 PSMC3IP CEP78 CENPA NCAPH CCNB1 PRIM2 KIF20A E2F3 PLK4 H3C15 CDC45 CDC20 MIS18A AURKB CLSPN CENPE
Column: 12935_2022_2590_MOESM1_ESM.doc-2-Gene_name

Paper: PMC9074181
